Paper: PMC3926391
Source: Rummagene, which extracts columns of genes from supplementary tables. Genes are given as human symbols even where the study used another organism, and not in the table's order.

Column: IJG2014-820248.nxml--3_UTR_targeted_genes
Caption: to predict the response to radiotherapy and utilized hereafter to define personalized treatments [105] (**Table 1**)  MiRNAs involved in DNA damage/repair and 3′-UTR targeted genesATMATM, DNA-PKH2AXRAD52DicerATRWip1MDM2BCL2MLH1, MSH2, and MSH6MSH2ERCC3, ERCC4RAD23BREV1UNG2
Genes (11): ATM, ATR, BCL2, DICER1, H2AX, MDM2, MSH2, RAD23B, RAD52, REV1, UNG
